Paper: PMC11665222
Gene lists read by software from the paper's tables and supplementary files (Rummagene). Names were converted to human gene symbols, whatever the organism studied; row order is not kept.

Column: 10020_2024_Article_1014.nxml-Table_1-Antigen
Genes (14): ITGAE, CD93, CXCR3, CD19, SDC1, FAS, CD4, IL17A, CD68, CD5, FCER2, CD38, CD8A, PTPRC
